Paper: PMC11110411
Gene lists read by software from the paper's tables and supplementary files (Rummagene). Names were converted to human gene symbols, whatever the organism studied; row order is not kept.

Column: 12885_2024_12312_MOESM6_ESM.docx-0-Supplementary_table_2_Diagnostic_performance_of_proteins_in_extracellular_vesicles_for_colorectal_cancer_9
Genes (28): SLC1A5, BSG, QSOX1, HSPA2, HSPA5, ANXA3, LRG1, ANXA5, MUC5B, ANXA11, TFRC, CPNE3, MMP9, TPP1, LCN2, GRB2, ORM1, FGB, SLC2A1, OLFM4, ANXA4, C9, C5AR1, PSMA5, TNN, FGA, CEACAM8, ANGPT1

Column: 12885_2024_12312_MOESM10_ESM.docx-0-Supplementary_table_6_Summary_of_studies_reporting_significant_associations_of_proteins_in_colorectal_cancer
Genes (38): CPNE3, C5AR1, ANXA3, HSPA5, FGB, QSOX1, HSPA2, MEP1A, OLFM4, ORM1, LRG1, CEACAM8, EGFR, LCN2, TNN, GCNT3, CD63, PIGY, SLC2A1, TFRC, TSPAN1, REG4, CD9, ANXA5, FGA, ANXA4, ANGPT1, PSMA5, MUC5B, MMP9, SLC1A5, MUC1, ANXA11, GRB2, BSG, TPP1, C9, CLRN3
